Source: Rummagene, which extracts columns of genes from supplementary tables. Genes are given as human symbols even where the study used another organism, and not in the table's order.

Genes (6): F2R, ITGAM, NOS3, PLEK, S1PR1, VWF
Column: viruses-16-01049.nxml-Table_1-Unnamed_0

Paper: PMC11281670
